Paper: PMC10181090
Source: Rummagene, which extracts columns of genes from supplementary tables. Genes are given as human symbols even where the study used another organism, and not in the table's order.

Column: plants-12-01762.nxml--Collection
Caption: S1 (Supplementary Material), while details regarding the phenological stages are presented in Section 4.1 (**Table 3**)  The phenological stages of smoketree plants registered during the sampling period (May–September 2021)C1C2C3C4C5C6C7C8C9
Genes (5): C5, C3, C4A, C6, C2
